Source: Rummagene, which extracts columns of genes from supplementary tables. Genes are given as human symbols even where the study used another organism, and not in the table's order.

Genes (5): HTR1E, RPS16, RPS17, RPS18, RPS19
Column: JCPP-66-1065.nxml-Table_2-Statement_number

Paper: PMC12198935
